Paper: PMC12837445
Gene lists read by software from the paper's tables and supplementary files (Rummagene). Names were converted to human gene symbols, whatever the organism studied; row order is not kept.

Column: animals-16-00243.nxml-Table_3-Upstream_Regulator
Genes (22): IRF1, IL6, STAT1, IFNAR1, IL18, CSF1, PGR, TP53, TNF, IRGM, NONO, TNIK, ETV6, CGAS, F3, RIPK2, IFNA2, TGFB1, IRF7, ETV3, FGF2, NTRK1
